Paper: PMC10681904
Source: Rummagene, which extracts columns of genes from supplementary tables. Genes are given as human symbols even where the study used another organism, and not in the table's order.

Column: 41375_2023_2057_MOESM3_ESM.xlsx-1_5um_idasanutlin_v_dmso-Feature_ID; 41375_2023_2057_MOESM3_ESM.xlsx-1_5um_idasanutlin_v_dmso-gene_name
Caption: To explore mechanisms of synergy, we performed RNA sequencing on DFCI**1**  Table S1
Genes (59): BAX, PLEKHH3, ARC, ASTN2, TREML1, SULF2, ATF3, LIPG, CHST6, CEACAM1, GLS2, NPIPB6, RND3, EDA2R, DENND2D, TNFRSF10B, PRDM1, ASPA, TNFRSF10D, CMBL, KITLG, TNFSF9, PHLDA3, PLXNB2, RGS16, GADD45A, SLC52A1, CLCA2, RPS27L, PDLIM1, ANO1, PDGFRB, ZMAT3, ZNF385A, MAFB, LINGO1, PLK2, MGAT3, INKA2, GJA9, COL5A1, DRAM1, CDKN1A, LAMA3, PHPT1, TRIM22, CHRNA6, ADCY9, NOTCH2NLR, FDXR, NEFL, CYP4F3, DTX1, BBC3, ACTA2, CD70, PXT1, APOBEC3H, ANK2

Column: 41375_2023_2057_MOESM3_ESM.xlsx-1_5um_ida_300nm_nav_v_dmso-Feature_ID
Caption: To explore mechanisms of synergy, we performed RNA sequencing on DFCI**1**  Table S1
Genes (58): C11orf96, MUC5B, SLIT2, CDKN1C, MAPK10, CHRNA7, MUC2, ABO, ATP1B2, DLX2, CIMIP2A, TACR1, EGR1, CCN1, EGR3, KLF4, CHAC1, SULT1A4, HSPA2, RASD1, SNAI1, ZNF821, GADD45B, CCDC144A, GOLGA6L24, MUC5AC, ZDHHC14, FOSB, MUC3A, ST18, IGFN1, NRARP, PCDH8, ADRB2, NPPC, FOS, IER5L, MAFB, GADD45G, GOLGA6L2, GOLGA6L25, MUC12, ZNF703, HSPA6, POU3F1, MYCL, MAFA, SCN1A, FLRT2, JSRP1, SGK1, RHOB, NPIPB6, GOLGA6L22, NOTCH2NLR, ARC, NKAIN3, MGAT4C

Column: 41375_2023_2057_MOESM3_ESM.xlsx-1_5um_ida_300nm_nav_v_dmso-gene_name
Caption: To explore mechanisms of synergy, we performed RNA sequencing on DFCI**1**  Table S1
Genes (56): MUC5B, MAFA, FOSB, GADD45B, GADD45G, MUC2, NPIPB6, MUC3A, DLX2, MAFB, GOLGA6L2, PCDH8, EGR1, RASD1, TACR1, ARC, FOS, FLRT2, ADRB2, ATP1B2, SULT1A4, NKAIN3, SLIT2, SCN1A, HSPA2, NRARP, RHOB, CCDC144A, MUC5AC, ST18, CHAC1, CCN1, NOTCH2NLR, CIMIP2A, EGR3, GOLGA6L22, JSRP1, MYCL, HSPA6, POU3F1, ZDHHC14, MUC12, C11orf96, MAPK10, IER5L, KLF4, MGAT4C, ZNF821, ZNF703, SGK1, SNAI1, IGFN1, ABO, CHRNA7, CDKN1C, NPPC

Column: 41375_2023_2057_MOESM3_ESM.xlsx-1_5um_ida_300nm_nav_v_1_5um_ida-Feature_ID
Caption: To explore mechanisms of synergy, we performed RNA sequencing on DFCI**1**  Table S1
Genes (128): RBMS3, MUC5B, RND3, PCDH8, CDKN1C, FLT1, PRG4, RGS16, TREML1, EGR3, HLA-DOB, FDXR, IER3, GOLGA6L2, BBC3, EGR1, LIPG, RHOB, ATF3, JSRP1, GOLGA6L6, PAK3, TNFRSF10D, PRDM1, CHRNA7, SH3TC2, ADHFE1, NRARP, FZD8, CHAC1, CHST6, GPR156, MUC12, PHLDA3, COL5A1, BAX, DLX2, CEACAM1, FLRT2, MUC3A, GADD45G, APOBEC3H, MUC2, NEFL, GPR61, GOLGA6L25, RPS27L, SCN1A, JUN, CACNB4, FOSB, SERPINE1, KITLG, PDGFRB, SULF2, ZNF703, ARC, IER5L, PDLIM1, FOS, SLC52A1, GLS2, NPPC, C11orf96, CDKN1A, TNFRSF10B, INKA2, GADD45B, MGAT4C, DRAM1, SLIT2, GAS6, MUC5AC, CYP4F3, GOLGA6L22, ZNF821, CCN1, ADRB2, RND1, LINGO1, CD70, CIMIP2A, LRRIQ1, MAFA, GBGT1, PLEKHH3, ATP1B2, HECW2, POU3F1, ERBB3, TNFSF9, SNAI1, SULT1A4, MGAT3, ACTA2, PROX1, ANO1, ANK2, DPEP2, GRIN1, GOLGA6L24, ASTN2, PXT1, EPS8, ABO, ASPA, SGK1, ID2, PLK2, ZMAT3, MAFB, KLF4, IGFN1, OR10R2, SGIP1, CLCA2, TACR1, EDA2R, CMBL, MYCL, GJD3, LAMA3, GNAI1, GSG1L, DTX1, RASD1, HSPA6, DLEU7

Column: 41375_2023_2057_MOESM3_ESM.xlsx-1_5um_ida_300nm_nav_v_1_5um_ida-gene_name
Caption: To explore mechanisms of synergy, we performed RNA sequencing on DFCI**1**  Table S1
Genes (127): ASPA, MAFA, EDA2R, NEFL, ANO1, MGAT4C, SNAI1, ADRB2, PRG4, PXT1, CEACAM1, RBMS3, CDKN1A, MUC12, FDXR, ANK2, FZD8, RHOB, DPEP2, DLEU7, PRDM1, DTX1, SH3TC2, TACR1, ZNF821, LRRIQ1, BAX, HLA-DOB, OR10R2, HECW2, EPS8, LIPG, RND3, FLRT2, INKA2, SULF2, GOLGA6L6, PAK3, ZMAT3, PDLIM1, CLCA2, GOLGA6L22, RGS16, HSPA6, PLEKHH3, GLS2, GPR156, CIMIP2A, DRAM1, LINGO1, NPPC, ASTN2, CHRNA7, KITLG, GOLGA6L2, EGR1, FLT1, TREML1, ATF3, MUC3A, APOBEC3H, ATP1B2, MUC5B, SCN1A, IER5L, SGK1, ACTA2, ADHFE1, ABO, NRARP, CACNB4, IGFN1, CHST6, CHAC1, PROX1, CMBL, SPDYE11, GNAI1, RASD1, MUC5AC, CCN1, EGR3, ID2, DLX2, C11orf96, FOSB, CYP4F3, RPS27L, TNFSF9, POU3F1, GPR61, SULT1A4, SLC52A1, MAFB, JSRP1, CDKN1C, JUN, PCDH8, GADD45B, ZNF703, GBGT1, ERBB3, CD70, LAMA3, TNFRSF10D, SLIT2, TNFRSF10B, GSG1L, IER3, ARC, GADD45G, GRIN1, KLF4, MYCL, PLK2, PHLDA3, FOS, PDGFRB, BBC3, SGIP1, GAS6, SERPINE1, GJD3, MUC2, MGAT3, COL5A1, RND1
